Paper: PMC8476490 (part 2 of 2)
Gene lists read by software from the paper's tables and supplementary files (Rummagene). Names were converted to human gene symbols, whatever the organism studied; row order is not kept.

Column: 41598_2021_98267_MOESM3_ESM.xlsx-Sheet1-Unnamed_1
Caption: network is colored based on the betweenness centrality (BC) value for each node (Table **S2**)  Supplementary Information 3
Genes (1310): GADD45G, CCDC91, AKR1B1, AIF1, TEX44, NDNF, SPMIP2, COL3A1, SPSB4, NRBP1, SPACA1, SNX31, FAM135B, TFPI, CIMAP1A, VCAN, LSP1, RPL18, UBQLN3, OR4M1, ANKRD18B, ZNF689, C20orf144, PRAME, EPSTI1, UTF1, COL6A2, LIPJ, NFKBIB, C20orf141, NDUFA13, CATSPERH, CAV1, HLA-DQB1, JUNB, RHOB, RPSA, ASB5, TYR, SPMAP1, CLDND2, OSBPL10, ANKEF1, SERPINE2, TUBA3D, IQGAP2, CCN1, H1-8, SYNGR4, CETN1, SBDS, HLA-DQA2, PLK1, GLRX2, BTG1, SUN5, HSPD1, MTAP, ANKRD30B, DHRS3, MS4A14, TUBA1A, PCDH17, RHOC, KRT13, CAV2, TXNDC2, SELENOP, ELL, MFAP4, RGS1, IFT74, ANLN, AKAP19, ATP6V1E2, SULF1, CEP55, TKTL1, ZKSCAN4, TGFBI, CELA3B, FYB2, ZFP36L2, LRRC52, TIGD4, FAM120B, GADD45B, SIRAL1, RPL10, FAIM2, GPRC5B, AHNAK, SRM, SMARCB1, MYLK, ISG20, H4C3, DYNLT1, TSPO, CENPF, SWI5, RGMA, RBM3, HMGA1, DEUP1, NCAPH, ZC2HC1C, PTPN12, PRSS37, LRRC18, ITM2A, DEMA1, CEP295NL, IGFN1, EGR1, HSP90AA1, ESX1, ZMIZ1, AFG1L, CARTPT, LMO1, ACTB, PKM, HMGN1, ACTA2, LRP1, ZNF331, OSR2, SRD5A2, H2AZ1, PTCH1, BANF2, GNG2, PSMB9, COL9A3, HBZ, TRABD2A, LKAAEAR1, CCDC57, CTCFL, G2E3, PROK2, RIC8A, LYZ, CTNNA3, HPRT1, RASA2, FCGR2B, STK17A, SRP9, CALM3, CKMT2, SLC35D1, CDK6, KLB, TNF, TEX55, MAMDC2, FXYD5, SFRP1, LSM5, VEGFB, CERS3, ZFP36L1, HLA-DPB1, GIMAP1, ZNF683, ASGR1, MFAP3L, DMRTB1, TNNT1, SETD9, ALDH1A3, TNFAIP6, NHERF2, CPVL, ADIRF, RSKR, BNIP1, CALM2, ECRG4, SFXN3, C4orf17, SGK1, ARHGDIB, KIF2B, ASRGL1, CDH18, ORMDL3, SELENOS, MS4A6E, RAB21, S100A6, SPATA31D4, ZNRF4, SPACA9, MOXD1, TTLL2, PLAC8L1, SOX4, TM4SF1, PCDHB14, CYB5D2, YWHAB, CCL4L2, C1QC, CCP110, MRFAP1, APOE, HSP90AB1, HES4, SOCS3, TRIM42, HEMGN, ADAMTS17, CSTB, USP11, IGLL1, VCX3A, AKAP12, SPATA25, LYZL6, TP53I13, EFCAB3, SPATA32, TUBB4B, LRTM3, H2AP, TMSB10, ARL3, ZFP36, GARIN6, CSNK1G2, BUD23, PTMA, HLA-E, CTNNA2, TEX12, AHCYL2, PPP1R15A, PARP16, ERICH2, CDKN1A, ADAM18, TSSK3, LSM2, SAT1, SNAPC2, IDH2, TYSND1, SPACDR, CST8, SIGIRR, TIAM2, HIRIP3, ARID2, CCDC68, PTMS, PHF7, TIMD4, NPW, FHL2, CTHRC1, MAN1A1, L1TD1, SLC25A44, FAM174A, IER2, ARHGAP15, LSM14B, MLLT10, PKIB, TSPAN6, INSR, MKKS, FN1, IER3, CXorf65, PCID2, MMP20, IQCF2, DNAJB8, FNDC8, CXCL8, PKHD1, TBL2, ZBTB1, DCDC2C, SMC3, UTRN, MSMP, KANK2, COL6A3, BCL2A1, KPNA2, SH3BP5, FBL, SPZ1, CFAP96, DNAJB2, PRIM1, CAPN2, LMO4, CXCL2, MCUB, CEP170, LNX1, MYC, SPINK2, PROK1, ST6GALNAC2, KCTD12, TRMT6, ACSBG2, COX20, C16orf82, STAT4, ANKRD30A, EFCAB9, JUND, ID1, RNF148, RABGGTA, RO60, MNDA, PPP1CB, NUF2, HYAL2, BTG3, SAYSD1, FAAP24, FTH1, LHX6, SLPI, TLE1, UBL4B, FXYD6, C19orf84, MGAT4D, CTDSPL2, HOXA7, LRRD1, FAM78A, FRZB, TMEM31, PP2D1, PDZD2, ANXA11, SPATA46, CD14, MAP1B, PDLIM4, TMEM205, SPMIP3, SUV39H2, PIP4P2, CETN3, TNIP2, IAPP, DSN1, SPATA3, TP53I11, GRID2, CCN2, CYLC1, RAE1, EGFL7, DHFR, FTMT, REM2, PHACTR1, IQCF3, GOLGA6L2, FAM229A, MYL9, VCX3B, TPRG1, SAMD4A, DEPDC1B, IFITM1, CD34, SLC25A31, CHGA, CAPN11, C2orf92, KIF5C, GARIN3, TSSK4, SSPN, ITGB6, LY6K, HLA-DRA, PRR30, SHOX2, RNPEP, ISLR, POU2AF2, COL15A1, LIN7B, BCAP31, PDRG1, SCD, TGM7, GNPNAT1, ACTG1, GPR85, SMDT1, KLF2, TP53TG5, KCNMB1, C10orf62, PFN3, RNASET2, FREY1, SMOX, SPACA7, PTGDS, CA2, TSBP1, NME4, FAM170B, CBY3, ANXA2, CCDC80, ALKAL2, PLIN3, PPP2R2B, CIB4, APOD, SLFNL1, S100A16, XYLT2, LPGAT1, TYROBP, KDM5B, ASB17, DMRT1, BGN, FHL5, FABP12, KRT18, RPL18A, TXNDC12, CLCNKB, RASD1, PRDX2, MRPL43, FAM24A, CT83, KLF4, IQCF1, GSG1, CDK1, TCEAL9, CDK20, GNG11, TPT1, RNF151, KRT17, DCAF15, COXFA4L3, SPANXD, PCDHB2, CIAPIN1, FAM216A, ASB9, GAGE2A, CRISPLD2, ZBTB32, HLA-DPA1, COL1A2, ACRV1, CPE, GCC2, C1orf185, AURKA, CCDC185, TUBA4A, MIF4GD, TMPRSS12, VCX, CCDC159, GAGE1, ART5, IL1B, METTL5, PKDCC, PSMA8, IFI44L, ZNF428, S100A10, GIGYF1, C1S, ID2, GATA6, SPARC, TMEM150A, DPEP3, SLC25A5, CCDC179, ADAM2, ADGRG1, SIRT2, GPI, COX8A, PVALB, CALD1, CCNI, SPATA31F3, TLE5, C9orf153, NUPR1, RTKN2, LYZL4, SOX18, EMP1, NEXN, RUNX2, SIRPG, C6orf163, REXO2, IRGC, CCDC54, UNC13C, GOLGA4, SCD5, TNP1, HVCN1, CCNA1, SPATA22, COL1A1, TEX29, MAGED2, C1QBP, LYLDT1, PLN, TWSG1, FAM9B, WSCD1, DPEP1, BRIP1, TSC22D3, KLF5, PTK7, OLAH, TEX264, TM2D1, CCDC112, CLEC10A, EID1, YEATS4, RANGAP1, COL6A1, RARRES2, SRRM5, CTSK, CHAF1A, FSD1, CAPZA3, FARP1, MISFA, ATP2B1, GJA8, SPMIP9, SERPING1, SPATA12, APOC1, FAM187B, AKR1C1, SPEM1, FCER1A, TCEAL3, ZCWPW1, SPACA3, DDIT4, RFTN2, NAPSA, HHIP, SPANXB1, ABCA8, SQLE, AP1S2, RORA, OAZ3, SLC25A41, RPL9, C20orf173, CDK5RAP3, FNDC4, ACTL9, SLC2A14, PCCB, MEX3B, RNF138, EIF4E, SAP25, ABRA, PTP4A1, B2M, CIMIP4, CNN1, HEY1, CKS2, KAT5, TPX2, LYAR, TNS1, SSR2, ANXA1, REEP6, TES, SCT, CBY2, TRDN, SAXO5, SHKBP1, MORN3, TMEM270, MYH11, ITGB2, SAXO1, RPS19, GIMAP7, TPPP2, E2F1, EEF1A1, IGFBP2, KLK11, CLMP, STPG3, TUBB, CATSPERZ, PAQR5, FBLIM1, FUNDC2, RETREG1, TEX38, ITGB1, UGT3A1, PNMA5, S100A8, ABCA10, UBE2S, DNAJC4, MT1X, SFRP4, PABPC4, CITED4, IQCF6, NDRG3, HSPB1, PAGE2, THY1, S100A4, ZNF677, CLPTM1L, TRAPPC8, CCDC86, ACTRT3, FAM186A, ACP4, GOLM1, TCL1B, EEF2KMT, NALF1, OVOL1, CSTF1, MYBL2, CYB5A, PTPRC, SIRT1, C5orf46, EQTN, HLA-DQA1, TMEM243, KAT7, SPMIP8, C2orf66, RPL10A, TMEM190, CUTC, MCOLN2, CUL9, SMOC2, RNF125, CSRP1, HIP1, SPAM1, CIMAP1B, SMS, FAM209A, PHF2, NLRP3, PAGE1, LEMD1, ANP32B, RNF113B, KPNB1, TKTL2, ACSL1, HTRA1, POTEC, ANKRD18A, GARIN1A, ZNF222, COX7A1, SPANXN2, RGS14, PFN1, OLFML2B, LAMA4, WDR74, PODN, METAP1, DNAI1, RNF175, MGP, TIMP2, CDKN1C, CES1, RNF20, GTSF1L, PRKAB1, NENF, KRT72, HLA-DRB1, C16orf78, SYCP2, PASD1, STING1, TANGO6, ADAM7, DNAJA4, C3orf62, AARD, AK5, RAB34, MXRA7, WDR64, ARRDC5, UBE2J1, RANBP1, REEP4, BPIFA3, PSME1, DHRS4, TSHZ1, LMNB2, NFKBIZ, ALOX5AP, CNTRL, PRELID1, OXCT2, RGCC, ZNF829, TMCO2, BCAT1, MEX3C, LDHB, TMEM14B, ADIG, ARFGEF3, PRSS50, CCDC106, CCDC89, CD55, TM7SF3, G0S2, APRT, MYH3, BCKDHB, SOX2, DHRS9, PPP1CA, AKAP14, KLF17, MTX2, CYBRD1, CYBA, MAGEB2, TRIM17, IZUMO2, EIF4H, NEFM, S100A9, C9orf50, TEX46, CDCA3, ANGPTL1, ACTL7A, AKAP4, TPM2, FNDC10, KRT15, CDKN2D, MXRA8, ANKRD7, MYL6, KLF6, SPINT2, LAPTM4B, VWA1, GSN, H1-7, GPX4, LYZL2, PPP1R17, NLRP1, DNAAF8, SLC22A14, TLR3, RPL39L, RPLP1, RCN2, CYLC2, SPATA31F1, BAZ2B, TEX26, BRINP3, TUBA1C, NDUFAF3, TFDP2, TERB2, FBLN2, ERLN, TBPL1, C4orf36, UNG, ID4, HORMAD1, COPRS, POLR1B, NRXN1, SRGN, SH3BGRL, ITM2B, NR2F2, LPAR6, PRM3, PRXL2A, SLBP, DIAPH3, ACTRT2, RNFT1, TSPAN1, NUCLEOLIN, CLPB, COTL1, CTSS, FNDC11, HLA-A, ENPP2, MS4A6A, GRN, SNW1, HELLS, RAC3, RNF217, SLC51A, AZU1, DAW1, C4orf46, IFITM2, GARIN5A, JUN, PENK, CDT1, CILP, HMGB4, LRRFIP1, CCDC3, SPPL3, DIXDC1, GLB1L, RPS2, PDGFRA, KLK5, OVOL2, STK31, EIF5B, CAVIN1, GSDMD, SETX, TMSB4X, COMMD4, CFAP97D1, SPEM2, TSSK6, C9orf57, OGN, SPACA4, CCNY, CXCR4, PRM2, C11orf96, LELP1, POU5F2, SYNPO2, REXO1, GIMAP4, ISG15, FOS, BIRC5, TMEM225B, MRM3, IGFBP6, PRR5, PIWIL4, TCF21, TFAM, RTCB, DND1, DCN, IMPA1, NEBL, VPS8, MBD3L1, POLR2E, TCEAL4, MSL3, DUSP1, ZPBP2, WRN, TIMP3, SPMIP10, LY6E, C10orf120, CMC1, SPATS1, MMP2, FCGRT, APOBEC4, MFSD6L, RACGAP1, MCF2L2, EIF2B2, ABCC3, VPS45, AGT, PIBF1, SLAIN1, FLNA, FAM81B, TNP2, SPANXN3, SMCP, PCSK2, LST1, LSM7, RMI2, ESS2, AGPAT3, CAVIN3, DUSP5, ACTL10, TPR, TNFSF10, PRDX1, YWHAH, GYPC, NPDC1, SCOC, BEX3, GAPDHS, SFMBT1, EIF5AL1, LRRC39, DNAJC5B, SPAG6, CALR, TUBA1B, TMEM204, SOFU1, TOE1, FSCN3, CA9, RDH8, C1orf87, ABCB1, PTS, BTG2, CXCL16, DYNLT3, VCX2, PRM1, EIF4A2, DCUN1D1, LRRC3B, SERP2, FMR1NB, AKR1A1, EFEMP2, TSHZ2, PRC1, CCDC102B, DEK, ASH2L, CD81, CEP126, IGFBP7, DUT, TJP3, FTL, CCT8L2, RNASE6, PLAC9, TCEAL1, TMEM45A, CCDC85B, SMARCD3, CA10, CDHR2, NDRG2, LPIN2, FSTL1, LYZL1, ITIH4, IGSF6, PPP3R2, ALG8, AKIRIN1, HIBCH, NOXRED1, GPX1, SCP2D1, TEX36, TUBA3E, DGCR6, ETNK1, TYMS, CCL4, ANKRD36, CD68, PPP1R14A, BOLL, BST2, C1QA, SPATA20, CFD, IGF2, DPY19L1, BCAM, HMGN2, POM121L12, YWHAZ, IFITM3, MEGF11, PCP2, C3orf22, ALDH3A1, PDGFRB, POLR2J3, HLA-DMA, SPDYA, HNRNPA2B1, ISG20L2, DNAJB7, RHOXF1, TPTE, CEBPB, NASP, LDHC, C1orf94, LDHAL6B, LGALS1, SMARCA1, LGALS3BP, CD63, DYDC1, MAGEA4, A2M, XAF1, RNF133, ACAP1, CABS1, CCSER2, KPNA5, HECW1, CD9, F3, PINK1, CARHSP1, CALM1, PHOSPHO1, AEBP1, LAPTM5, DPPA2, TMCO5A, CLSPN, ST3GAL4, FBXO39, CFAP276, CDKN3, PDCL2, PMAIP1, FBLN5, CEBPD, IRF2BPL, FHL1, ENHO, DBF4, C1R, RASSF1, SPATA19, HJURP, RASGEF1C, PRRX1, VIM, ZBTB20, NFKBIA, THBD, BAX, SH3RF2, PCSK1N, CCIN, MRPS9, NOP53, EXD2, PSMF1, TMEM100, TGFB1I1, TEKT5, TMEM210, ANKRD30BL, INMT, CRLS1, LOX, CD37, BAG1, IFI27, CLGN, SNRPC, RAMP2, SESN3, SERPINI1, ZNF692, GPR18, RBBP4, UBE2C, NANOS3, FBXO43, FOSB, PCDHB5, ACADL, ANKRD62, EGR4, PKIG, DTHD1, FIP1L1, SNX6, RAD51, PKN1, SPMIP6, TAGLN, EID3, ALDH1A1, RPS4Y1, SERPINF1, SLC51B, RASGRP2, DYDC2, CENPK, LTBP4, IL33, PAQR7, CFAP126, CORO1A, HPCA, SPTBN1, ISOC2, RPL22L1, GARIN4, PLTP, PEBP1, CLEC7A, CDRT15, PIWIL1, MARCKSL1, ZNF563, CAST, SLC25A19, LRRC72, NAMPT, GAMT, CIMAP1C, LGALS3, LECT2, HLA-DRB5, SMKR1, ATIC, C19orf18, LMOD1, UBQLNL, TXNIP, SPARCL1, HLA-DMB, CIMAP1D, PRSS55, CNTN4, CD74, ZMYND10, HLA-C, TPM1, SELENOH, PGBDF, COMT, MS4A5, YPEL4, GYG1, CCDC70, IFI6, PRPS2, PHGDH, IGFBP4, PDLIM2, CIMIP2A, CCDC126, PLCH1, DNAAF6, B3GALT4, GULP1, FCER1G, MXD4, TCF3, CD46, GLUL, CLU, CD320, CST3, HSPA2, CIRBP, CRISP2, ART3, DPT, OTUB2, SAR1B, ATP6V1A, WDR87, MRPL34, PROCA1, LRRN3, C5orf52, PALM3, OIP5, IFT172, NEIL2, FAM209B, NEDD1, C22orf31, TSPYL2, WFDC11, MACROD1, GLIPR1L1, CBLN4, TUBA3C, GARIN1B, GIMAP6, PRSS58, RPL39, NEK2, CCL3, CFAP91, NUDT14, IL17B, SPMIP5, SCN3A, DYRK4, SPDYE3, SLC38A7, TEKTIP1, PRH1, TIMP1, MBD1, SLC2A5, NMNAT2, SPATA18, SPANXN5, RFX4, RPS4X, NKX6-1, LAMC3, FKBP6, NUSAP1, NAE1, TPD52L3, IGF1, ATF3, EMILIN1, TEX35, ENG, CCN6, SYNE2, CCDC42, EPCAM, RPS11, SIX1, DLK1, TSPAN16, KANSL1, PSMB8, XKR3, TMEM215, AKAP1, ARPC1B, GSTP1, PAFAH1B3, CSF1R, PMM1, FCGR3A, PRELP

Column: 41598_2021_98267_MOESM4_ESM.xlsx-Sheet1-Unnamed_1
Caption: sequential cell types in spermatogenesis. The mentioned BCs and p-values were presented in Table **S3**  Supplementary Information 4
Genes (495): B3GALT4, DNAAF8, ARL3, SRM, ITGB1, MCUB, SGK1, TXNDC12, HNRNPA2B1, ZC2HC1C, ZNF692, BAX, LDHB, DND1, H4C3, CIAPIN1, DUT, PCDH17, CEP126, PRELID1, FAAP24, HSPA2, BIRC5, RPS2, TEX264, RAMP2, C4orf46, SLC25A19, KAT7, CNTRL, CYBA, CETN1, BTG3, PKN1, PARP16, ENHO, LY6K, RIC8A, DMRT1, CETN3, ZFP36L2, RPL9, TMEM14B, RFX4, CLPTM1L, MSL3, ID1, KPNA5, LSM7, PIWIL1, USP11, GLB1L, CFAP276, EIF4A2, CDT1, RPL18A, KPNA2, PAFAH1B3, SCT, CLU, RASGEF1C, SPATS1, GSDMD, SQLE, YWHAB, KANSL1, IRF2BPL, PCDHB14, HIRIP3, PCDHB2, PSMA8, EGR4, DIXDC1, SOX4, LSM5, NFKBIA, H2AZ1, RGMA, LMO4, SNRPC, PASD1, ZNF689, CDKN2D, NPDC1, CERS3, OIP5, DHFR, TM2D1, TLE1, HMGN2, ART3, TMPRSS12, FNDC10, MRPS9, TPX2, MAGEA4, DBF4, CALM1, SIGIRR, NASP, CENPF, ASRGL1, PFN1, TUBA1B, EPCAM, AKR1A1, PCDHB5, SAYSD1, UTF1, REEP4, ALG8, TUBA1C, ANKRD30A, AK5, DPPA2, CDK20, AKR1B1, VCX, CALR, EIF2B2, ASB9, MTX2, TUBB4B, PIWIL4, PENK, DPEP3, TCF3, CCDC42, FBXO43, SERPINE2, MRFAP1, PCSK1N, SIX1, SFRP1, OVOL1, DUSP5, PRKAB1, PIP4P2, ST3GAL4, RPS4Y1, CCDC112, POM121L12, SPPL3, GAGE2A, CDK5RAP3, SMDT1, SMOX, DNAJB2, TUBB, BNIP1, SHKBP1, PRIM1, CYB5A, WDR87, CTCFL, PKM, ASH2L, CAVIN3, FKBP6, CALM2, PDLIM4, POLR2E, CST3, NCAPH, LDHAL6B, MACROD1, MRM3, HSP90AB1, ANKRD30BL, RBBP4, ZNF428, CTHRC1, TSPYL2, ACTG1, HSP90AA1, MARCKSL1, NHERF2, G0S2, TYMS, SRP9, SPAG6, BUD23, CD81, TEX12, GAMT, NEFM, DCAF15, HSPB1, UBE2C, OVOL2, PAGE1, RACGAP1, PRXL2A, RNFT1, ESX1, NUCLEOLIN, TOE1, TPD52L3, MXRA7, CYB5D2, ANKRD18A, ACTB, CALM3, SFMBT1, TPTE, SAP25, C9orf57, NEIL2, DSN1, TRAPPC8, CCNA1, PTMA, LDHC, EID3, SIRAL1, IGFBP2, CSTF1, LIN7B, RPL39L, TXNIP, PABPC4, PTPN12, CARTPT, RPL18, NAMPT, NRBP1, CEP55, CLGN, EXD2, RPL22L1, EIF5AL1, HJURP, NUDT14, PEBP1, SLBP, RPL10A, PRAME, SMARCA1, RMI2, VPS8, DAW1, DLK1, YWHAH, SPINT2, NENF, ANP32B, COXFA4L3, PPP1CA, GJA8, TUBA1A, KPNB1, SYCP2, BOLL, PINK1, TKTL1, PRDX1, POU5F2, FMR1NB, SMC3, TLE5, CATSPERZ, PLK1, KRT18, VCX2, NPW, PDRG1, GSTP1, RNASET2, FHL1, SLC25A5, ALKAL2, KRT72, CCDC106, PKIG, STK17A, HES4, HMGA1, SPDYA, LYAR, YEATS4, MYBL2, DHRS4, ANXA11, PHF7, TP53I13, CLSPN, SMS, VCX3A, TBPL1, ITGB6, DMRTB1, CKS2, CCDC86, UNG, BAZ2B, ANKRD18B, RPS19, RABGGTA, LAPTM4B, MRPL43, HYAL2, RSKR, RCN2, MIF4GD, LRRFIP1, MXD4, NDUFAF3, FSD1, SYNE2, DYNLT1, KLB, APRT, SOX18, GYG1, SPATA22, PVALB, RPS4X, GIGYF1, SELENOS, SNX6, PROK2, PRR5, DNAI1, DEK, LSM2, CIRBP, RBM3, REXO2, VCX3B, FAM9B, ID4, RNF113B, TRMT6, HVCN1, COMMD4, SPSB4, SOX2, ADAM2, PRSS50, ANKRD30B, HOXA7, PCID2, AZU1, RGS14, CD9, C3orf62, PRC1, CPVL, RHOXF1, RPS11, EFEMP2, COTL1, TUBA3D, STK31, PHGDH, DYDC1, ARHGAP15, TCL1B, CCP110, UBE2S, ZKSCAN4, PAGE2, GPX1, POTEC, RNPEP, RHOC, IDH2, PSME1, KDM5B, ALDH3A1, TBL2, ANKRD7, SMARCD3, SLC2A5, ZPBP2, CHAF1A, COX20, RAE1, LY6E, IGLL1, SSR2, RPSA, ISOC2, FTH1, SNW1, GAGE1, NANOS3, CDK1, TERB2, PMM1, RASSF1, CAPN11, CDKN3, TKTL2, PTS, RANBP1, HELLS, ANKRD62, NUSAP1, CCDC3, RTCB, FTL, GULP1, MGAT4D, FAM216A, NME4, PLIN3, KAT5, RPLP1, ZBTB32, S100A10, IFT74, MBD1, TUBA3E, HSPD1, CDCA3, AURKA, SELENOH, CCNI, SNAPC2, RPL39, DEPDC1B, ID2, MAGEB2, NUF2, ITM2B, SYNGR4, HPRT1, ATP2B1, ZMYND10, RASGRP2, FAM174A, JUND, KLF6, TPM1, L1TD1, TPR, POLR2J3, GOLGA4, NEK2, PALM3, RAD51, ANKRD36, PMAIP1, FIP1L1, HEY1, COX8A, AKAP12, SPINK2, CENPK, NOP53, EGFL7, PPP3R2, GLIPR1L1, LPIN2, CEBPB, HORMAD1, SERPINI1, ADAM18, SLC25A31, TNIP2, SLC2A14, CSTB, C1orf94, AARD, GNPNAT1, RNF20, GRN, RAC3, COPRS, PNMA5, TYSND1, ATIC, MKKS, ART5, CD320, SMARCB1, MFSD6L, C19orf84, TUBA3C, METTL5, BCAM, ZCWPW1, C1QBP, MLLT10, RPL10, BCAP31, TMEM225B, RGCC, TNNT1, CUTC, NAE1, TPT1, E2F1, MRPL34
